Paper: PMC12869940
Gene lists read by software from the paper's tables and supplementary files (Rummagene). Names were converted to human gene symbols, whatever the organism studied; row order is not kept.

Column: 40170_2025_418_MOESM2_ESM.docx-0-FGL1
Genes (9): ACTB, AGPAT2, DGAT2, EDA2R, FASN, IGF1, LIPE, PNPLA2, SCD
